Paper: PMC12664720
Gene lists read by software from the paper's tables and supplementary files (Rummagene). Names were converted to human gene symbols, whatever the organism studied; row order is not kept.

Column: jcav16p4357.nxml-Table_1-Gene
Genes (7): SOX2, POU5F1, NANOG, KLF4, ALDH1A1, GAPDH, SUV39H1
